Gene lists read by software from the paper's tables and supplementary files (Rummagene). Names were converted to human gene symbols, whatever the organism studied; row order is not kept.

Genes (5): TP53 CCND1 KRAS NRAS BRAF
Column: bcj201719a.nxml--Unnamed_0
Caption: (12.7%), FAM46C (1.9%), IRF4 (3.6%) and LTB (1.8%) genes, in line with previous studies (**Table 3**)  Review of the literatureNRASKRASFAM46CTP53BRAFCCND1LTBIRF4CYLDNFKB1

Paper: PMC5386334
